Gene lists read by software from the paper's tables and supplementary files (Rummagene). Names were converted to human gene symbols, whatever the organism studied; row order is not kept.

Genes (19): COQ5, HNF1A, PEX19, SIGMAR1, PGAP2, NIT1, MIA2, F2, TCEA3, DHCR24, PROC, AMT, A1CF, HNF4A, SERPIND1, NIPSNAP1, FOXA2, SLC25A13, THPO
Column: 12885_2021_8637_MOESM2_ESM.xlsx-Tabelle1-Unnamed_2
Caption: first identified PRRX1 co-expressed genes in TCGA HCC data from the cBioPortal platform (Table **S2**)  Additional file 2: Table S2. PRRX1 positively and negatively correlated genes in TCGA liver cancer data

Genes (19): ACOX2, NOX4, A1CF, ADH6, MTTP, ZEB1, CYB5A, ACAA1, SLC7A8, CYP2J2, SLC2A2, ZEB2, GGT5, MGST2, PAH, IL10, HNF1A, SORD, LIPC
Column: 12885_2021_Article_8637.nxml--a
Caption: differential gene expression. We observed that the PRRX1-high tumours expressed several cancer-associated genes (e.g. MMP**2**)  Top genes significantly correlated with PRRX1 in human HCCA1CFACAA1ACOX2ADH6CYB5ACYP2J2GGT5HNF1AIL10LIPCMGST2MTTPNOX4PAHSLC2A2SLC7A8SORDZEB1ZEB2

Paper: PMC8424914
